Paper: PMC9296824
Gene lists read by software from the paper's tables and supplementary files (Rummagene). Names were converted to human gene symbols, whatever the organism studied; row order is not kept.

Column: fpsyg-13-897379.nxml--Unnamed_0
Caption: synthesized in the same way with the supervision and interaction of the three authors. **Table 2**  Open coding examplesF1F2F5F7M5F6F9M3F3F4
Genes (6): F7 ATP5PF F5 F9 F3 F2
